Paper: PMC9539390
Gene lists read by software from the paper's tables and supplementary files (Rummagene). Names were converted to human gene symbols, whatever the organism studied; row order is not kept.

Column: ACN3-9-1551-s004.xlsx-Table_S11-Table_S11_Vehicle_black_module_genes_and_correlations_with_ALSFRS-R
Caption: glucose levels (5 mmol/L) and identified 167 targeted and 631 untargeted polar metabolites (Table **S1**)  Table S1 Full metabolite identifiers and masses. Table S2. Significant differential metabolite abundance results for all treatments compared with PBS. Table S3. Differential expression results for all treatments compared with PBS. Table S4. Gene ontology enrichment results for Combo compared with PBS. Table S5. Transcription factor enrichment results for Combo compared with PBS. Table S6. Differential expression results for Combo compared with PBS in CTL lines. Table S7. Differential expression results for Combo compared with PBS in sALS lines. Table S8. Gene ontology enrichment results for Combo compared with PBS in CTL lines. Table S9. Gene ontology enrichment results for Combo compared with PBS in sALS lines. Table S10. Gene ontology enrichment results for trait‐associated modules in vehicle and Combo networks. Table S11. Vehicle Black module genes and correlations with ALSFRS‐R. Table S12. Transcription factor enrichment results for the vehicle Black module  Click here for additional data file
Genes (664): CPNE1, MILR1, SH3GL1, PDXDC1, PSKH1, NUP54, RPS11, KDM1A, CCDC127, PKNOX1, CPSF1, HK2, SELENOO, CHST6, TMEM214, HMBS, RBP1, DUSP10, JOSD2, TXN2, CENPP, SENP1, CCL28, SLC1A4, IPO7, USP12, TIMMDC1, RIMS3, B4GALT2, ZNF830, TANK, NUDT13, PSMC5, RPS28, SPAG7, MIEN1, BZW2, TSPAN9, RPS3, ELOVL3, PACS2, PRKCI, FEM1A, SKIC3, BGN, COX4I1, DHX9, TRIP4, NUDC, BTBD10, CNST, ZNF281, TCEAL9, CCNJL, LRP6, TUBG2, SRSF5, NPRL3, RBCK1, TCIRG1, GTF3C5, SH3TC1, TNFSF4, POLR3C, NXPH4, UHMK1, PQBP1, EPHB4, MAN2A1, WDR75, PDRG1, PEX11G, HP1BP3, TCHP, NT5M, EFNB3, IDE, CD68, SCNM1, DALRD3, BTN2A1, PDXK, TIMM22, URM1, PRAF2, CMTM7, EYA3, GALM, TTC31, MZT2B, NAA30, BRD8, UPP1, PEA15, STAMBP, PLK2, IFI27L2, MUL1, SPRYD7, TSPYL4, METTL4, TRMT61B, BLVRB, CISD3, PPP2R2A, C5orf63, BRIX1, RING1, GOT2, METTL14, TAPBPL, PLOD2, SIRT6, MMGT1, SELENOM, FOXRED2, ABHD11, CDK16, SUMF2, VEZT, TCEA2, OLA1, FAAP24, ARIH1, CDK10, C1QTNF6, IMP3, ZNF493, CCNT2, DARS1, CPSF3, ZNF761, H1-2, LANCL2, DNAJC12, MEI1, SSU72, FAIM2, CBX6, ASB1, TP53, PSMB7, RAB40C, RNF26, DDX20, CHCHD4, RAD23A, PSMD14, FGF14, CC2D1A, SLC23A2, SLC2A12, LZTR1, LONP1, EIF3K, OGG1, DBNL, SBSPON, POLR2E, SLC25A45, SMAD5, TRPV3, IGF2R, TBC1D8B, CUL2, ABHD5, SNAP25, NOMO1, TXNL1, FLOT1, INAFM1, VPS36, D2HGDH, GJA1, XPR1, STK35, SRRT, AEN, SNX14, NPRL2, CCDC122, ANAPC16, CNN2, SLC5A6, MMD, ATP5ME, LMF2, CBX1, RPL8, DCTN2, CYLD, PDZD11, BMAL2, G6PD, COL6A2, NEIL2, MAP1A, PEMT, EIPR1, TAF7, WDR3, INTS9, NLRX1, RAB24, DDX51, NRGN, NCOR2, NUFIP1, TIMP3, GRK6, LRRC47, ZBTB39, TTC5, UBE2K, POLR2I, MORC2, DNAJC27, KPTN, TMEM147, PTGR1, IL21R, MLXIP, NDUFB10, AKR1A1, PRR12, GBA2, TRMT5, NENF, ADRA2A, LIMS2, AUP1, SRGAP2B, FAAP20, PSMD13, GAB1, PPOX, FIBP, ZDHHC4, SLC48A1, KLHL7, ANAPC4, DUSP6, MAP3K6, SEPTIN10, RMND5B, CCDC6, BCL2L13, ZNF680, HNMT, SLC12A2, PCDH18, TAF6, COA3, SHISA5, MRPL33, PMM1, VPS37B, SND1, BMP2K, FAM229B, RPL32, EXOC5, TBCD, RABAC1, PFDN4, CCDC126, DUSP23, TAPBP, GEM, OGFOD3, PDPK1, ABI2, RNF135, MRPS11, ECHS1, SLC22A17, TTI1, MICU2, RPL7, RAB10, SRRD, TRIT1, ZBTB34, PTPN23, IARS2, PFKL, OMD, NCEH1, SRM, PRPF39, ZYG11A, KLHL15, COASY, CLCN7, TRIQK, KCTD2, GTSE1, SLC25A11, ZNF184, COL5A1, PGM3, ALDH1B1, DCLK3, LZTS2, C16orf86, DRG1, MLST8, PTBP3, TMUB1, PGGT1B, CXXC5, FGGY, VAV3, LYSMD1, HDGFL3, MELTF, RANBP3, CYB5D2, CDC25B, ADD3, SLC25A26, ASIC1, SHLD2, DLEU7, AGO2, ELAC2, PACSIN2, TMEM168, TRMT13, LYPLA2, GMPPB, KLHDC2, MED18, NDUFB11, REEP6, MSRA, ACADM, PLAC8, ATPAF2, MZT2A, LARP4, NAT14, MTCH1, GLIPR2, H2AC6, PTPN18, ETV5, TMEM87B, TBC1D13, ELOF1, MOB1B, ACTR1A, RPUSD3, ADPRS, SLC29A3, PTPRS, ZNF570, VARS1, MSL2, ATXN10, RPL18, RPUSD4, WDR36, TTC4, WDR81, NIFK, NNMT, ZPR1, ALG3, ZSWIM7, TMED5, TRMT10C, SLC35G2, MRPS28, HYCC1, APPL2, COPB1, VPS28, DEPDC7, RAB14, CAPNS1, ZBTB40, RPS5, AGER, MRPL27, WASHC4, KCTD21, MEPCE, CPTP, CIZ1, ASXL2, RAB34, ZNF234, FGF2, PPM1M, PEX10, GRPEL1, NSMCE1, ZNF273, RBM17, MCM3, PPIB, PTBP1, XRCC1, ZBTB47, VEGFB, PPTC7, LTB4R, ZNF682, DAB2, TRIM33, DEGS1, CANX, SRA1, TRAM2, SLC27A5, SAC3D1, ADGRL2, CBLL1, VAT1, ORAI1, PAIP2B, SPRTN, TCEAL1, AP3S2, ETFB, MBNL1, APBA3, KCNMB3, DNAJC8, FBXW4, TSLIG3A, UFC1, NUDT16L1, HACD4, RBM22, FCSK, SPRY2, GLYR1, HIVEP3, ZNF449, SERINC5, TMEM45A, SMPD3, IGSF11, DENND10, FAM32A, TUFM, WDR54, UQCRC1, TRIM8, BLMH, TTL, PITPNM3, RANBP2, PPP1R16A, PTRH1, UBB, DDX54, MSRB2, FASN, ZNF454, PARP11, KBTBD6, ADRA1D, EEF1AKMT1, TLR1, CHID1, FIGNL2, RNF220, CCDC77, ZNF471, RNASE4, KIF24, EMC10, STX1A, TMEM41A, ELP6, PTCD1, GTPBP1, GAB2, DROSHA, CD46, CDCA7L, TBC1D17, AKT2, SERF2, TBCC, S100A4, CCDC9B, PCDH15, NCBP2AS2, SBF1, PCBD2, WARS1, UBA52, P3H4, PINLYP, PREB, RND3, SPATA20, IL27RA, ZMYND19, CKAP5, PLA2G1B, MANBAL, NARF, ATXN7L3, EVI5L, ZNF189, TYW2, EMC3, ARL6IP5, TTC14, NEMP2, SPIN1, MMS19, ZNF408, SFXN5, PPWD1, SIGMAR1, IDH3B, MBIP, SLC24A3, SPSB3, P4HA1, MEN1, OTUD6B, ABCA13, RCCD1, TMEM8B, PRELID3A, MVB12A, LIAT1, RITA1, SLC50A1, YIPF3, ANXA11, RRM2B, CITED4, SPHK2, SRP14, SF3B5, MIGA2, MAP2K3, C2orf68, RIC8A, CHADL, PPA2, TRIM21, RAE1, G3BP2, CSNK2A1, CNFN, EXOC7, RPS15, ZC3H14, MEA1, QARS1, SPPL2A, CARS2, FBXO46, TMED3, NYNRIN, TXNRD1, HYI, ADAP2, FRMD6, MRRF, LAMTOR4, C19orf73, FBL, PSMD8, UROD, NUDCD1, SNRPA, RNF187, IL7R, CREB3, GALK1, IL6ST, SAMM50, PAXX, HECTD3, CNBD1, BOLA2B, TGDS, ENTPD6, MFSD12, PGRMC2, NUP58, RPL36, CCNH, TPRN, PIK3C3, FAM171B, PIN1, OBI1, L1TD1, HK1, UGGT1, ZNF675, VCPIP1, LMBRD2, CAMK2N2, GALNT11, COPS2, JMJD8, TYRO3, DPH2, BANP, DNAH1, FGFR1OP2, CDADC1, PSMG3, USP4, MSTO1, TMEM259, SLC38A10, GRK2, ASPSCR1, SERPINB8, FERMT2, MRPS26, TUBB4B, PYCR1, CDC37L1, TWF1, HPS1, BSG, PGAP3, GABPA, DCAF11, SH3GLB2, CAPRIN1, RPS14, TRNT1, MOB2, KIAA1586, BLTP3A, PSMC3, FKBP7, SLC61A1, TMEM165, SCAMP4, INIP, MYL6B, MAN2A2, ERRFI1, KLHDC4, DEDD2, LENG8, TAFA3, DXO, CBR3, GPR107, TDP2, CHUK, CCSER1, CDK9, SIVA1, IRAK1, OAZ3, NUP153
